Paper: PMC7769010
Gene lists read by software from the paper's tables and supplementary files (Rummagene). Names were converted to human gene symbols, whatever the organism studied; row order is not kept.

Column: fonc-10-550213.nxml--DO
Caption: GATA1AML1 (RUNX1)SOX17HNF4-alphaETS1GCRGABP-alphaSOX2FOXP3Oct-3/4
Genes (7): FOXP3, GATA1, GATA2, GLIS3, SOX17, SOX2, TAL1

Column: fonc-10-550213.nxml--D28
Caption: GATA1AML1 (RUNX1)SOX17HNF4-alphaETS1GCRGABP-alphaSOX2FOXP3Oct-3/4
Genes (6): ETS1, FOXP3, GATA1, NR3C1, SOX17, SOX2
